Paper: PMC8105201
Gene lists read by software from the paper's tables and supplementary files (Rummagene). Names were converted to human gene symbols, whatever the organism studied; row order is not kept.

Column: 11523_2021_Article_815.nxml--Fusion_gene_partner
Caption: the NTRK fusion cohort, fusions occurred more frequently in NTRK1, reported in 18 patients (6**2**)  NTRK gene partnersACO1aARHGEF11aDAB2IPERC1aETV6FLVCR1aGRIPAP1IRF2BP2MTA1aPDIA3aRCSD1aSQSTM1TPM1TPM3TPR
Genes (8): SQSTM1, GRIPAP1, TPM1, DAB2IP, TPR, IRF2BP2, TPM3, ETV6

Column: 11523_2021_Article_815.nxml--Co-occurring_biomarkers
Genes (6): ERBB2, BRAF, KRAS, EGFR, ROS1, ALK
